Paper: PMC6944048
Gene lists read by software from the paper's tables and supplementary files (Rummagene). Names were converted to human gene symbols, whatever the organism studied; row order is not kept.

Column: gi-2019-17-4-e47.nxml--Gene
Caption: GWAS + KARE-psmmax 1000 set using the LASSO-LASSO method (variable selection and prediction model). **Table 9**  SNPs and gene locations in the GWAS + KARE psmmax top1000 LASSO-LASSO modelKCNJ11KCNQ1LOC100131212LOC730057MAGI1MAP2K5MAPK14 SLC26A8PRPF31RASGRP1RBMS1RNF150SCAPERSCD PRO1933SGCGSLC2A2SLCO4C1TMEM16G
Genes (15): ABCB9 ADARB1 CDH13 CDKAL1 CHFR COL24A1 CR2 DOCK2 FADS2 GCK GCKR IGF2BP2 JAZF1 RNLS SDHAF4

Column: gi-2019-17-4-e47.nxml--Gene_1
Genes (13): ANO7 KCNJ11 KCNQ1 MAGI1 MAP2K5 PRPF31 RASGRP1 RBMS1 RNF150 SCAPER SGCG SLC2A2 SLCO4C1
